Gene lists read by software from the paper's tables and supplementary files (Rummagene). Names were converted to human gene symbols, whatever the organism studied; row order is not kept.

Genes (1399): AACS, AATF, ABCA2, ABCA3, ABCF2, ABHD2, ABLIM1, ABLIM2, ABR, ACAD9, ACADSB, ACLY, ACO2, ACP1, ACSBG1, ACTN4, ACTR1B, ADAM11, ADAMTS1, ADCY1, ADCY5, ADCY9, ADCYAP1R1, ADD1, ADGRB1, ADGRB2, ADGRG1, ADIPOR2, ADO, ADORA1, AFG3L2, AGAP1, AGAP2, AGGF1, AGRN, AHNAK, AHNAK2, AHSA1, AIG1, AJAP1, AK4, AKAP10, AKIRIN2, AKT1, AKT2, ALCAM, ALDH18A1, ALKBH5, AMER2, AMFR, AMIGO1, AMPD2, AMY2B, ANAPC2, ANK2, ANKFY1, ANKH, ANKLE2, ANKRD35, ANKRD46, ANKRD54, ANKRD6, ANO3, AP1B1, AP1S1, AP2A2, AP2B1, AP2M1, AP3D1, AP3M2, AP3S2, APBA1, APBB3, APCDD1, APMAP, APOLD1, APPL1, ARC, ARF3, ARFGAP2, ARFGAP3, ARHGAP12, ARHGAP26, ARHGAP35, ARHGAP44, ARHGEF25, ARL1, ARL3, ARL4C, ARMC6, ARPC5, ARPP21, ARRB2, ASB1, ASNS, ASTN2, ATCAY, ATG101, ATG9A, ATL1, ATP13A2, ATP13A3, ATP1A2, ATP1A3, ATP1B2, ATP5F1C, ATP5MC3, ATP5MJ, ATP5PO, ATP6V1E1, ATP9A, ATXN7L3B, AXIN1, AXIN2, AZIN1, BACE1, BAD, BAG3, BAG5, BAIAP2, BBS1, BCAM, BCAR1, BCAS2, BCKDK, BCL2L2, BCL6, BHLHE40, BIN1, BIRC6, BLTP1, BMPR2, BNIP3L, BPNT2, BRAT1, BRSK2, BRWD1, BSDC1, BTBD10, BTBD2, C12orf43, C14orf119, C19orf12, C1QL3, C1orf198, C1orf52, C2orf76, C3orf70, C5orf22, C6orf62, C6orf89, CACNA1B, CACNA1H, CACNB3, CACNG4, CACTIN, CADM1, CADM3, CALM1, CALM3, CAMK1D, CAMK1G, CAMK2A, CAMK2G, CAMKK2, CAMKV, CAMTA2, CANX, CAP2, CAPN1, CAPN2, CARMIL1, CAVIN1, CBX1, CBX6, CBX7, CCAR2, CCDC124, CCDC159, CCDC32, CCDC47, CCDC6, CCDC88A, CCDC90B, CCDC92, CCDC93, CCN3, CCND3, CCNY, CCT2, CCT5, CCT6A, CD164, CDC34, CDC42BPA, CDC42BPB, CDC42EP4, CDH24, CDK14, CDK5, CDK5R1, CDKN1B, CEBPG, CELSR2, CEMIP2, CEND1, CEP170B, CEP57, CFLAR, CGGBP1, CGNL1, CHD2, CHD5, CHERP, CHFR, CHGA, CHID1, CHMP1B, CHN1, CHRD, CHST11, CHST15, CHSY1, CIPC, CIRBP, CIT, CKB, CLASP1, CLASP2, CLCN6, CLDN5, CLEC3B, CLIP2, CLIP4, CLSTN3, CLTB, CLU, CLUH, CMAS, CMPK1, CNNM1, CNOT1, CNOT12, CNOT3, CNP, CNPPD1, CNRIP1, CNST, CNTFR, CNTN2, COBL, COG7, COMT, COPE, COPS7A, COQ6, CORO1C, CORO2B, CORO6, COX4I1, COX7A2L, CPLX2, CPNE3, CPNE6, CPSF6, CRAT, CREBL2, CRHBP, CRTC2, CRY2, CSNK2A1, CSPG5, CSRNP1, CSRNP2, CTNNA2, CTNND1, CTNND2, CTTN, CUL2, CUX1, CWC22, CX3CL1, CXXC1, CYB5D2, CYFIP2, CYTH1, CYTH3, DAG1, DAGLA, DAGLB, DAPK1, DAZAP2, DBNDD2, DBNL, DCLK1, DDAH1, DDIT4, DDN, DDX17, DDX23, DDX24, DDX49, DEAF1, DELE1, DENND2A, DENND5A, DESI1, DGKD, DGLUCY, DHDDS, DHRS3, DICER1, DIRAS2, DLC1, DLG1, DLG4, DLGAP1, DLX1, DMAC1, DMPK, DNAJA1, DNAJB6, DNAJC11, DNAJC18, DNAJC5, DNAJC6, DNM1, DOK4, DOK5, DPCD, DPH7, DPYSL3, DRC5, DST, DTX1, DTX4, DUSP3, DVL3, DYNC1H1, DYNC1I1, DYNLL2, DYRK1A, ECE1, ECHS1, EEF1A2, EEF1D, EEF2, EFEMP2, EFHD2, EFNA1, EFNB3, EFR3A, EGFL7, EGLN2, EHBP1, EHD1, EIF2AK1, EIF2AK2, EIF2B5, EIF3G, EIF4ENIF1, EIF4G1, EIF5A, EIF5B, ELAPOR1, ELAVL1, ELFN2, ELMOD1, ELOVL2, ELOVL6, ELP1, ELP2, EME2, ENO2, ENSA, ENTPD4, ENTREP2, EPB41L1, EPN2, EPS15, ESF1, EVI5L, EVL, EXD2, EXOC7, EXOSC10, EXOSC7, EXTL1, FAAP100, FAF2, FAM120A, FAM131A, FAM13A, FAM161B, FAM163B, FAM168A, FAM174C, FAM181B, FAM20B, FAM219A, FANCA, FBRSL1, FBXL16, FBXO2, FBXO21, FBXO31, FBXO41, FBXO44, FBXO9, FBXW5, FGD6, FGF2, FGFR3, FHIP2A, FIG4, FKBP10, FLRT2, FMC1, FMN2, FMNL1, FNDC10, FNDC4, FOS, FOSL2, FPGS, FSCN1, FSD1, FUCA2, FXYD6, FZD3, FZR1, G3BP1, G6PC3, GABARAPL1, GABBR2, GABRB3, GAK, GALNS, GALNT17, GALNT2, GAN, GAP43, GAPDH, GAREM2, GARS1, GAS7, GATAD2A, GATD1, GDAP1, GDI2, GFOD1, GHITM, GID8, GIPC1, GIT1, GIT2, GKAP1, GLRX3, GMPR, GNA11, GNAL, GNAO1, GNAQ, GNB5, GNG11, GNG2, GNS, GOLGA2, GOLGA7B, GOSR2, GP1BB, GPATCH11, GPC1, GPD2, GPER1, GPM6A, GPN1, GPR37L1, GRAMD1B, GRAMD4, GRIK2, GRIN1, GRIN2B, GRIN2C, GRINA, GRK3, GRK6, GTF2A2, GTF3A, GTF3C1, GUCY1B1, GUSB, GYS1, H2AZ2, HACD3, HBS1L, HCFC1R1, HDGFL2, HECTD1, HEPN1, HERC1, HGS, HIGD1B, HINFP, HLF, HMG20A, HMOX2, HNRNPD, HNRNPDL, HNRNPK, HNRNPUL1, HPCAL4, HR, HS1BP3, HSBP1, HSBP1L1, HSP90AA1, HSPA12A, HSPA13, HSPA2, HSPA8, HSPA9, HSPH1, HTT, HYOU1, ICAM5, ID3, IDUA, IFT140, IGF1R, IGHMBP2, IGSF21, IL17D, IMMT, IMP3, IMP4, INA, INKA2, INPP5K, IP6K1, IP6K2, IPO5, IQSEC1, IRF2BP1, IRF2BP2, IRF2BPL, ITGA3, ITGB4, ITPK1, ITPR1, ITPRID2, ITSN1, IVNS1ABP, JAG1, JAM3, JDP2, JMJD1C, JOSD1, JPH3, JPH4, JUND, KALRN, KAT14, KATNAL1, KBTBD11, KCNAB1, KCNC3, KCND3, KCNF1, KCNH2, KCNH3, KCNIP2, KCNJ9, KCNK1, KCNN1, KCNQ2, KCNS1, KCTD12, KCTD13, KCTD2, KDELR2, KDM4B, KHSRP, KIAA0513, KIAA0753, KIAA1549L, KIAA2013, KIF1A, KIF1B, KIF1C, KIF21A, KIF3C, KIF5A, KIF5B, KIFAP3, KIFBP, KLC2, KLF3, KLHDC9, KLHL21, KLHL29, KLHL3, KLHL36, KLHL5, KLHL9, KPTN, KREMEN1, KXD1, LANCL1, LAPTM4B, LARGE1, LARP6, LDB2, LETMD1, LHFPL4, LHX2, LIME1, LINGO1, LMBRD2, LMO4, LMO7, LPCAT1, LPGAT1, LRRC27, LRRC4, LRRC47, LRRC8A, LRRC8B, LRRFIP2, LSAMP, LSM14A, LTAP1, LTBP4, LZTR1, LZTS1, LZTS2, MACROD2, MADD, MAEA, MAG, MAN1A2, MAN1B1, MAN2A2, MAN2C1, MANBA, MAP1A, MAP2K1, MAP2K2, MAP3K10, MAP3K9, MAP4, MAP7D1, MAPK1, MAPK4, MAPK8IP2, MAPK8IP3, MAPKAP1, MAPKAPK2, MAPKAPK3, MAPKBP1, MAPRE2, MAPRE3, MARCHF9, MARK2, MARK3, MARK4, MAST1, MAST2, MAST3, MAT2A, MAVS, MAX, MBD1, MBD3, MBNL1, MBP, MBTPS1, MCF2L2, MCM7, MDN1, ME1, MED16, MED22, MED29, MEF2D, MEGF9, METTL3, MFAP3L, MFN2, MFSD6, MGAT3, MGAT5, MGAT5B, MGST3, MIB2, MICAL2, MICAL3, MICU2, MIDN, MIIP, MINK1, MKLN1, MKNK1, MKNK2, MKRN1, MLC1, MLLT11, MLX, MLXIP, MLXIPL, MMEL1, MMP17, MMS19, MOAP1, MOB2, MON1B, MON2, MPC1, MPDZ, MPHOSPH10, MPND, MPPED1, MPZL1, MRAS, MROH1, MRPL18, MRPL20, MRPL28, MRPL4, MRPL42, MRPL44, MRPL51, MRPS26, MRTFA, MSRB2, MTA3, MTCH1, MTFR1L, MYH14, MYH9, MYL12B, MYO18A, MYO5A, MYO9A, MYO9B, MYPOP, MYSM1, MYT1L, NACA, NACC2, NANS, NAP1L1, NAPB, NARS1, NASP, NAT9, NAV3, NBEA, NCAN, NCEH1, NCOA1, NCOR2, NCS1, NDFIP1, NDRG2, NDRG4, NDST2, NDUFA8, NDUFAF2, NDUFB1, NDUFB7, NDUFC2, NDUFS7, NEDD4L, NEFL, NELL2, NENF, NEURL1, NEURL1B, NEURL4, NF2, NFASC, NFAT5, NFATC4, NFE2L1, NFKBIA, NGRN, NIBAN2, NISCH, NKTR, NLGN2, NLRP1, NMT1, NNT, NOC2L, NOLC1, NOP10, NOP9, NPAS2, NPLOC4, NPTX1, NR3C1, NRSN2, NRXN1, NRXN2, NSF, NSG2, NSMCE1, NTNG2, NTRK2, NUB1, NUBP2, NUCB1, NUCKS1, NUMB, NUP210, OGDH, OGDHL, OGFOD1, OLFM1, OLIG2, OPTN, OSBPL5, OSBPL7, OSCP1, PAFAH1B1, PAK1, PALLD, PALM, PAPSS1, PARM1, PARP1, PARVA, PBXIP1, PCED1A, PCGF5, PCMT1, PCMTD2, PCNT, PDCD6, PDCD6IP, PDE1A, PDE8B, PDHX, PDIA3, PDK2, PDXP, PDZRN3, PEAK1, PELI3, PELP1, PEX10, PEX26, PFDN1, PFKM, PGAP2, PGRMC2, PHACTR1, PHAF1, PHC2, PHF11, PHF2, PHF20, PHF24, PHGDH, PHRF1, PHYH, PHYHIP, PI4KA, PICALM, PID1, PIGQ, PIK3IP1, PIK3R1, PIK3R2, PIM3, PIP4K2B, PIP5K1C, PITHD1, PITPNA, PKD1, PKN1, PKNOX2, PLD3, PLEKHM2, PLEKHM3, PLIN3, PLK2, PLOD2, PLXNA1, PLXNA4, PNMA1, PNMA8B, PNN, PODXL, PODXL2, POLDIP3, POLR1D, POLR2A, POMT2, PON2, POR, POU6F1, PPARD, PPFIA1, PPFIA2, PPFIA3, PPFIA4, PPIP5K2, PPM1A, PPP1R12B, PPP1R12C, PPP1R16B, PPP1R1A, PPP1R37, PPP2CA, PPP2R2C, PPP2R5C, PPP3CA, PPP3R1, PPP6R2, PPP6R3, PRCP, PRDX3, PRELID3B, PRICKLE2, PRKAR1A, PRKAR2B, PRKCB, PRNP, PRORP, PRPF19, PRPF6, PRR36, PRUNE2, PSD, PSIP1, PSMB3, PSMB6, PSMB7, PSMC5, PSMD3, PSMD4, PSMD9, PSMF1, PSMG2, PTBP1, PTK2B, PTOV1, PTPA, PTPRD, PTPRF, PTPRS, PTPRT, PTPRZ1, PTTG1IP, PUM1, PUM2, PURB, PXDC1, PYCR2, RAB10, RAB11A, RAB11B, RAB11FIP5, RAB1B, RAB29, RAB2B, RAB30, RAB35, RAB3A, RAB3C, RAB3GAP1, RAB5A, RAB6B, RABAC1, RABL6, RAI1, RALGDS, RALGPS1, RANGAP1, RAP1GAP, RAPGEF1, RARRES2, RASA2, RASGEF1A, RASGRF1, RASSF8, RAVER1, RB1CC1, RBCK1, RBFOX1, RBFOX3, RBM5, RC3H2, RCAN1, RCAN2, RDH11, REEP2, RETREG2, RFNG, RFXANK, RGS11, RHBDD2, RHNO1, RHOA, RHOBTB3, RIC8A, RIDA, RIMS3, RIMS4, RLIG1, RMND5A, RMND5B, RND1, RNF115, RNF123, RNF14, RNF144A, RNF166, RNF187, RNF220, RPH3A, RPL15, RPN1, RPS12, RPS16, RPS17, RPS5, RPS6KB2, RRP1, RSAD1, RSRP1, RTEL1, RTF1, RTF2, RTL6, RTN4RL1, RTP5, RUNDC3A, RXRA, RXRG, RYR2, S100PBP, SAP18, SARNP, SCAMP2, SCAP, SCAPER, SCD5, SCN3B, SCPEP1, SCRIB, SCRN1, SDC2, SDC3, SEC13, SEC61A1, SEC62, SELENOK, SELENON, SELENOT, SEMA6B, SEPHS1, SEPTIN3, SEPTIN4, SEPTIN9, SERINC1, SERP1, SERPINE2, SERPINI1, SETD1A, SETD5, SF3B1, SFSWAP, SGCB, SGSM2, SH3BGR, SH3BP2, SH3BP5L, SH3GL1, SH3PXD2A, SHANK3, SHC3, SHISA7, SIPA1, SIRT3, SIRT5, SKI, SLAIN1, SLC12A6, SLC16A1, SLC17A7, SLC1A2, SLC1A3, SLC25A18, SLC25A38, SLC27A1, SLC2A1, SLC2A6, SLC30A1, SLC31A2, SLC35B2, SLC39A1, SLC39A14, SLC39A3, SLC39A6, SLC3A1, SLC43A2, SLC44A2, SLC45A1, SLC4A8, SLC60A1, SLC6A1, SLC6A17, SLC8B1, SLIT2, SMARCA2, SMARCA4, SMARCA5, SMARCAD1, SMIM20, SMIM7, SMOX, SMPD1, SNAP25, SNAP47, SNAPC3, SNAPC4, SND1, SNN, SNPH, SNX21, SNX8, SNX9, SOBP, SORBS1, SORBS3, SOS1, SOWAHA, SOX13, SOX9, SPATS2L, SPEG, SPINDOC, SPINT2, SPIRE1, SPOCK1, SPOCK2, SPOUT1, SPPL2B, SPRED1, SPRED2, SPRING1, SPRY2, SQSTM1, SREBF2, SRGAP2, SRP14, SRP72, SRP9, SRPRA, SRRM2, SRRM4, SRSF3, SRSF4, SRSF8, SSBP3, SSNA1, SSX2IP, ST3GAL3, ST8SIA5, STAC2, STARD7, STAT3, STAU1, STOX1, STRADA, STUM, STX16, STX1A, STX1B, STXBP3, STXBP5L, SUCLA2, SULF2, SUPT5H, SYNGR1, SYNJ2BP, SYT1, SYT17, SZRD1, SZT2, TAC1, TACC1, TADA3, TAF10, TAF13, TAGLN3, TANGO2, TBC1D10A, TBC1D10B, TBC1D13, TBC1D14, TBC1D9, TBKBP1, TBL3, TCERG1, TCF4, TECPR1, TEF, TEX261, TEX264, TFG, TFRC, THEM6, THY1, TIPE1, TJP1, TLE1, TLE5, TLK1, TLN1, TLN2, TM2D2, TM2D3, TM9SF4, TMBIM1, TMED7, TMED8, TMEM130, TMEM132A, TMEM132B, TMEM151B, TMEM175, TMEM181, TMEM222, TMEM25, TMEM38A, TMEM43, TMEM59L, TMEM63B, TMEM94, TMEM9B, TMOD2, TMUB1, TMUB2, TNIK, TNIP1, TNIP2, TNK2, TNKS, TNKS2, TNR, TNRC18, TNRC6A, TOB1, TOLLIP, TOM1, TOMM40, TOX4, TP53I11, TPCN1, TPD52L2, TPM3, TPP1, TRAF3, TRAM1, TRAPPC6B, TRAPPC8, TREH, TRIM2, TRIM37, TRIM56, TRIM9, TRIO, TRIP12, TRPC4AP, TSC1, TSC2, TSC22D4, TSEN15, TSLIG3A, TSPAN13, TSPAN3, TSPOAP1, TSPYL1, TSPYL4, TSR1, TSSC4, TTBK1, TTYH1, TUB, TUBB3, TUBB4A, TUBGCP6, TULP4, TWF2, TXNL1, TXNL4A, TXNRD1, TYK2, TYRO3, U2AF2, UBAC1, UBAP2, UBE2K, UBE2QL1, UBE2V1, UBE3C, UBFD1, UBL3, UBN1, UBR2, UBTD2, UBXN11, UBXN4, UHMK1, ULK1, ULK3, UNC119B, UNC13A, UNC45A, UNC50, UNC5A, UNC5B, UNKL, USB1, USP19, USP24, USP40, USP5, VAC14, VAMP2, VAMP3, VKORC1, VOPP1, VPS13A, VPS26A, VPS35L, VPS37C, WASL, WDR26, WDR47, WDR59, WDR7, WDR81, WHAMM, WNK1, WNK2, WSB2, WSCD2, WWC1, XPC, YIF1B, YTHDC2, YWHAB, YWHAG, YWHAH, ZBTB4, ZBTB47, ZC3H11A, ZC3H7A, ZC3H7B, ZCCHC17, ZDHHC22, ZDHHC8, ZER1, ZFAND5, ZFYVE1, ZFYVE19, ZFYVE27, ZFYVE28, ZHX2, ZHX3, ZMIZ1, ZNF106, ZNF219, ZNF280D, ZNF302, ZNF316, ZNF358, ZNF365, ZNF395, ZNF414, ZNF446, ZNF512, ZNF579, ZNF598, ZNF638, ZNF664, ZNF776, ZNF84, ZNF853, ZNRD2, ZNRF3, ZSCAN18, ZYG11B, ZZEF1
Column: 41467_2020_20087_MOESM11_ESM.xlsx-Supplementary_Data_8B-MohammadiVg_BRNACC
Caption: S-LDSC. We determined that the non-coding annotations retained the bulk of the overall signals (**8**)  Supplementary Dataset 8

Genes (1397): AAK1, AARS1, ABAT, ABCA2, ABCB8, ABCC5, ABCF2, ABHD12, ABHD2, ABHD8, ABL1, ABLIM1, ABLIM2, ABR, ACAA1, ACAT2, ACD, ACIN1, ACO2, ACP2, ACSBG1, ACSL3, ACTG1, ACTN4, ACTR1A, ACTR1B, ACTR2, ADAM11, ADAMTS1, ADAP1, ADAR, ADCYAP1R1, ADGRA1, ADGRB1, ADGRB2, ADGRG1, ADGRV1, ADIPOR2, ADO, ADORA1, AGAP1, AGAP2, AGGF1, AGPAT3, AGPAT5, AHCYL2, AHSA1, AIFM3, AIG1, AJAP1, AKAP1, AKAP10, AKAP12, AKAP13, AKAP6, AKR1A1, AKT2, AKT3, ALDH1L1, ALDH6A1, ALKBH5, AMER2, AMIGO1, AMPD2, AMPH, ANGPTL4, ANK3, ANKRD40, ANKS1A, ANLN, ANO8, AP1B1, AP1S1, AP2A2, AP2B1, AP2M1, AP3D1, AP3S2, APBA1, APCDD1, APEX1, APH1A, APOE, APOLD1, AQP4, ARAP1, ARF3, ARFGAP2, ARHGAP23, ARHGAP33, ARHGAP35, ARHGEF10L, ARHGEF12, ARHGEF18, ARHGEF25, ARHGEF40, ARL2, ARL3, ARNT2, ARPC5, ARPP21, ASB1, ASIC2, ASPSCR1, ATCAY, ATG16L1, ATG4B, ATG7, ATG9A, ATP13A2, ATP1A2, ATP1A3, ATP1B2, ATP2B2, ATP2B4, ATP5F1C, ATP5MC3, ATP5MJ, ATP5PO, ATP6V1E1, ATP9A, ATRN, ATXN7L3, ATXN7L3B, B3GAT1, B4GALT3, BACE1, BAD, BAG3, BAG5, BCAN, BCAS1, BCAS2, BCL2L2, BHLHE40, BIN1, BLTP1, BMPR2, BRINP1, BRMS1, BRSK2, BRWD1, BSDC1, BSG, BSN, BTBD10, BTBD2, BTBD3, BTBD9, BTRC, C14orf119, C19orf12, C1orf115, C1orf198, C6orf89, CACNB3, CACNG4, CACNG8, CACYBP, CADM1, CADM2, CADM3, CALM1, CALM3, CALU, CAMK1D, CAMK2A, CAMK2D, CAMK2G, CAMKK2, CAMKV, CANX, CAPN15, CAPN2, CARNS1, CARS2, CBX1, CBX6, CCAR2, CCDC107, CCDC124, CCDC159, CCDC184, CCDC32, CCDC88A, CCDC90B, CCDC92, CCT6A, CCT7, CD164, CD22, CD34, CD46, CD47, CDC34, CDC37L1, CDC42BPA, CDC42BPB, CDC42EP1, CDC42EP4, CDH13, CDIP1, CDK14, CDK5R1, CDKN1B, CELF5, CELSR2, CEND1, CEP170B, CERK, CERS4, CFDP1, CFL2, CGNL1, CHD5, CHERP, CHFR, CHGA, CHMP1A, CHN1, CHP1, CHPF, CHRNE, CHSY1, CIC, CIITA, CIT, CKB, CLASP1, CLASP2, CLCN7, CLEC3B, CLIP2, CLPTM1, CLTB, CLU, CMC2, CMPK1, CNN3, CNOT1, CNOT3, CNP, CNR1, CNRIP1, CNTFR, CNTN1, CNTN2, CNTNAP2, COASY, COBL, COG1, COG4, COL9A2, COL9A3, COMMD7, COMT, COPE, COPS7A, CORO1C, CORO2B, COTL1, COX4I1, COX7A2L, CPEB1, CPLX1, CPLX2, CPNE6, CRKL, CRMP1, CRTC1, CRY2, CSF1, CSF1R, CSPG4, CSPG5, CTIF, CTNNA1, CTNND1, CTSD, CTTN, CUEDC2, CX3CL1, CXCR5, CYB5B, CYFIP2, CYTH1, CYTH3, DAG1, DAPK3, DAZAP2, DCAF11, DCLK1, DDIT4, DDN, DDX17, DDX18, DDX23, DDX24, DDX41, DEGS1, DENND3, DENND5A, DGCR2, DGCR6L, DGKD, DGLUCY, DICER1, DIMT1, DIPK1C, DISP2, DLG2, DLGAP4, DMAC1, DNAAF9, DNAJA3, DNAJB1, DNAJC11, DNAJC18, DNAJC5, DNM1, DNM3, DOC2A, DOK6, DPCD, DPH3, DPP7, DPP8, DPYSL2, DPYSL3, DPYSL4, DRC5, DRG2, DST, DUSP16, DUSP3, DUSP8, DVL3, DYNC1H1, DYNLL2, DYSF, DZIP1, E4F1, EAPP, ECE1, ECH1, ECHS1, EEF1A2, EEF1D, EEF2, EFCAB14, EFEMP2, EFHD2, EFNA3, EFS, EGFL7, EGLN2, EHD1, EHD3, EIF3F, EIF3G, EIF3L, EIF4G1, EIF5, EIF5A, EIF5B, EIPR1, ELAVL1, ELFN2, ELP2, ENO2, ENPP2, ENSA, ENTPD4, ENTR1, EPB41L2, EPHX1, EPN2, EPRS1, EPS15, ERCC2, ETFB, ETV1, EVI5L, EXD2, EXOC6, EXOC7, EXTL1, EXTL2, EXTL3, FA2H, FAF2, FAIM2, FAM120AOS, FAM131A, FAM167A, FAM168A, FAM171B, FAM174A, FAM181B, FAM20B, FAM219A, FAM241B, FAM53C, FARP1, FASN, FBRSL1, FBXO2, FBXO31, FBXO41, FBXO44, FCHO1, FDFT1, FGFR2, FGFR3, FKBP15, FKBP1A, FLOT2, FLRT2, FMN2, FNBP1, FNDC4, FOS, FOXK2, FOXRED1, FRMD4A, FSCN1, FSTL1, FUCA2, FUS, FUT8, FXYD6, FYN, FZR1, G3BP2, G6PC3, GABARAPL1, GABRA2, GADD45B, GAK, GALNT10, GALNT15, GALNT2, GAPDH, GAS7, GATAD2A, GATB, GATD1, GATM, GDAP1, GDE1, GDF1, GDI2, GFAP, GID8, GIGYF2, GIPC1, GIT1, GLG1, GLI4, GLO1, GLS, GLT8D1, GNAO1, GNAZ, GNB4, GNB5, GNG11, GNG2, GNPDA1, GOLGA2, GOLGA7, GOPC, GOT2, GP1BB, GPC1, GPD2, GPM6A, GPR107, GPR162, GPR37, GPR37L1, GPRC5B, GPSM1, GPX4, GRAMD1A, GRAMD4, GRINA, GSPT1, GTF2A2, GTF3A, GTF3C1, GUCY1B1, GZF1, H1-2, H2AX, H2AZ2, H3-3B, HACD3, HAGHL, HAX1, HCN2, HDAC10, HDLBP, HECTD3, HEPACAM, HEPN1, HERC1, HERC2, HID1, HIGD1B, HINFP, HINT3, HIP1, HIPK2, HIVEP2, HMG20A, HMG20B, HMGCS1, HMGN3, HNRNPDL, HNRNPF, HNRNPH3, HNRNPK, HNRNPUL1, HPCAL4, HPS1, HRAS, HS1BP3, HSBP1, HSP90AA1, HSPA13, HSPA2, HSPA8, HSPA9, HSPB8, HSPD1, HYOU1, ID3, IFNGR2, IGSF21, IGSF8, IL17D, IL34, ILF3, ILK, IMMT, IMP4, IMPACT, INA, INF2, INO80C, INPP5K, INSYN1, IP6K1, IQSEC1, IRF2BP2, IRF3, IRS2, IST1, ITGB1, ITM2C, ITPA, ITPK1, ITPKB, ITSN1, IVNS1ABP, JAG2, JAK1, JAM3, JMJD1C, JMJD4, JPH3, KANK1, KANK2, KBTBD11, KBTBD2, KCNAB2, KCNB1, KCNH3, KCNIP2, KCNJ4, KCNN1, KCNQ2, KCTD10, KCTD12, KCTD13, KCTD2, KDM3B, KDM4B, KDSR, KHSRP, KIAA0513, KIAA1191, KIAA2013, KIF1A, KIF1C, KIF3C, KIF5A, KIFAP3, KIFBP, KIFC3, KLC1, KLF16, KLHL2, KLHL21, KLHL36, KLHL42, KNDC1, KXD1, LAMB1, LAMTOR4, LANCL1, LAPTM5, LARS1, LASP1, LDLRAD4, LEMD2, LENG8, LHX2, LIMCH1, LMBRD2, LMF2, LMTK1, LONRF2, LRCH4, LRP1, LRP3, LRRC47, LRRC4B, LRRC59, LRRC8A, LRRFIP2, LRTM2, LSAMP, LSM10, LTAP1, LY6H, LZTR1, LZTS1, LZTS2, LZTS3, MAFK, MAG, MAN1B1, MAN2A2, MAN2C1, MAP1A, MAP2K2, MAP3K11, MAP3K4, MAP4, MAP4K4, MAP7D1, MAP9, MAPK1, MAPK3, MAPK4, MAPK8, MAPK8IP2, MAPK8IP3, MAPKAP1, MAPKAPK2, MAPRE2, MAPRE3, MARCHF9, MARK2, MARK4, MAST3, MAT2A, MAU2, MAVS, MAX, MBD3, MBOAT2, MBP, MBTPS1, MCC, MCF2L2, MCL1, MCM7, MDH2, MEAF6, MED16, MED29, MEGF9, METRNL, MFN2, MFSD6, MGAT1, MGAT5B, MGST3, MICAL1, MICAL3, MICU2, MKNK2, MLC1, MLF1, MLF2, MLLT11, MLX, MLXIP, MMADHC, MMUT, MOAP1, MOB2, MOBP, MON2, MPC1, MPDU1, MPHOSPH6, MPND, MPPED1, MPV17L2, MPZL1, MRAS, MROH1, MRPL10, MRPL28, MRPL37, MRPL4, MRPL58, MRPS26, MRPS6, MRTO4, MSANTD4, MSRB2, MT2A, MTCH1, MTFR1L, MTNAP1, MTSS1, MTSS2, MTURN, MUL1, MVB12B, MXD4, MXI1, MYH9, MYL12B, MYLK, MYO10, MYO9A, MYO9B, MYORG, NACA, NACAD, NACC1, NACC2, NADK, NAGK, NAGPA, NAP1L4, NAPB, NAPG, NARS1, NAT14, NAT9, NCAM1, NCAM2, NCBP2, NCBP2AS2, NCKAP1, NCOR2, NCS1, NDFIP1, NDRG2, NDRG4, NDUFA8, NDUFAF1, NDUFB1, NDUFB7, NDUFC2, NDUFS2, NDUFS4, NDUFS7, NEFL, NEK3, NELFCD, NENF, NES, NEURL1, NEURL4, NF1, NF2, NFASC, NFE2L1, NFIC, NFKBIA, NHERF1, NIBAN2, NINL, NIPAL3, NKTR, NLGN2, NLRP1, NMT1, NOC2L, NOP56, NOP9, NOTCH1, NPDC1, NPTX1, NPY, NRDC, NRF1, NRIP3, NSF, NSG2, NSMCE1, NT5C2, NTM, NUBP2, NUCB1, NUDT21, NUDT3, NUP62, NXF1, NXN, NXPE3, NYAP1, OAF, OAT, OGDH, OGFRL1, OLFM1, OLIG2, OPTN, OSBPL7, PAFAH1B2, PAK4, PALD1, PALLD, PALM, PAQR4, PAQR6, PARP1, PARVA, PBXIP1, PCED1A, PCGF3, PCMT1, PDCD6, PDE1B, PDE2A, PDE4A, PDIA6, PDK2, PELI3, PELP1, PFKFB3, PFKM, PGAP2, PGAP4, PGBD5, PGD, PGS1, PHACTR1, PHC2, PHF10, PHF11, PHF2, PHF24, PHGDH, PHRF1, PHYHIP, PI4K2A, PID1, PIGC, PIK3IP1, PIK3R1, PIK3R2, PIM3, PINK1, PIP4K2B, PIP5K1C, PITHD1, PITPNA, PKD1, PKN1, PLCG1, PLD3, PLEKHA2, PLEKHA6, PLEKHG3, PLEKHM2, PLIN3, PLPP3, PLXNA1, PLXNB1, PMEPA1, PMP2, PMP22, PMPCA, PMVK, PNMA1, PNMA2, PNMA8B, PNN, PODXL2, POGK, POLDIP3, POLR1D, POLR2A, POLR2E, POMT2, PON2, POR, POU3F3, PPFIA3, PPFIA4, PPM1F, PPM1K, PPM1L, PPP1CB, PPP1R12B, PPP1R12C, PPP1R16B, PPP1R1A, PPP2R2C, PPP2R2D, PPP2R5A, PPP2R5C, PPP6R1, PPP6R2, PRDX3, PREPL, PREX1, PRKACB, PRKAG2, PRKAR1A, PRKCA, PRKCB, PRKCE, PRKCSH, PRKRIP1, PRNP, PRPF19, PRPF6, PRR18, PRUNE2, PSD, PSD3, PSIP1, PSMA4, PSMB3, PSMB6, PSMB7, PSMC5, PSMD13, PSMD4, PTER, PTGDS, PTGES2, PTGFRN, PTK2, PTK2B, PTOV1, PTPA, PTPN5, PTPRA, PTPRF, PTPRS, PTTG1IP, PUM2, PYCR2, RAB10, RAB11B, RAB11FIP3, RAB11FIP5, RAB15, RAB1B, RAB22A, RAB2A, RAB35, RAB3A, RAB40B, RAB40C, RAB4B, RAB5A, RAB6A, RABAC1, RABGGTA, RABL6, RAD21, RAD23B, RALGDS, RANGAP1, RAP1GAP, RAPGEF1, RASGRF2, RASSF2, RASSF4, RASSF8, RBBP6, RBFOX1, RBFOX3, RBM5, REEP2, REEP5, RETREG2, REXO1, RFFL, RFK, RFNG, RFTN1, RGL1, RGS11, RHBDD2, RHBDD3, RHOA, RHOB, RHOBTB3, RHOT2, RHOU, RIC8A, RIDA, RILPL1, RIMS1, RIMS2, RIMS3, RIMS4, RIN2, RNF114, RNF126, RNF144A, RNF157, RNF166, RNF187, RNF20, RNF220, RNH1, RNMT, RPH3A, RPL15, RPN1, RPS12, RPS16, RPS17, RPS5, RPS6KA1, RPS6KA4, RPS6KL1, RRAS, RRBP1, RRP1, RRP12, RSRP1, RUNDC3A, RUVBL2, SAMM50, SAP18, SAP30L, SAR1B, SBF1, SCAMP2, SCAMP3, SCAMP4, SCAP, SCD, SCD5, SCMH1, SCN3B, SCPEP1, SCRIB, SCRN1, SDC2, SDC3, SDC4, SDF4, SEC13, SEC61A1, SECISBP2L, SELENOK, SELENON, SEMA4B, SENP2, SEPHS1, SEPTIN3, SEPTIN4, SERINC1, SERP1, SERPINE2, SEZ6L, SF3A3, SF3B1, SFSWAP, SFT2D2, SFXN1, SGMS1, SGSM2, SH3GL1, SH3GL2, SH3GLB2, SHANK3, SHC3, SHISA7, SHISAL1, SIK3, SIPA1L2, SKI, SLC11A2, SLC17A6, SLC17A7, SLC1A2, SLC1A3, SLC1A4, SLC25A18, SLC25A22, SLC25A46, SLC27A1, SLC2A1, SLC2A4RG, SLC35G2, SLC38A1, SLC38A10, SLC39A1, SLC3A2, SLC44A2, SLC48A1, SLC66A2, SLC68A1, SLC6A1, SLC6A17, SLC7A14, SLC8A1, SLC9D1, SLCO3A1, SMARCA2, SMARCA4, SMOX, SMPD1, SNAP25, SNAPC4, SNCB, SNN, SNPH, SNRNP25, SNRNP70, SNRPA, SNW1, SNX1, SNX17, SOBP, SORBS1, SORBS2, SORL1, SOWAHA, SOX10, SOX13, SOX8, SOX9, SPECC1, SPEG, SPINDOC, SPNS2, SPOCK2, SPPL2B, SPRED1, SPRN, SPRY2, SPRY4, SQSTM1, SREBF2, SRGAP2, SRP14, SRRM2, SRRM4, SRRT, SRSF8, SSBP3, STARD7, STAT3, STAU1, STK25, STK4, STOM, STRADA, STUM, STX16, STX1A, STX7, SULT4A1, SUN2, SUPT20H, SUPT5H, SURF4, SV2A, SVOP, SYNE1, SYNJ1, SYT11, SYT13, SYT17, SZRD1, SZT2, TACC1, TADA3, TAF10, TAF6, TAFA5, TAGLN3, TANGO2, TAOK1, TAOK2, TASOR, TBC1D10B, TBC1D13, TBC1D17, TBC1D20, TBL1XR1, TBL3, TCF4, TCOF1, TCTA, TEF, TEK, TEX261, TF, TFCP2, TGOLN2, THEM6, THY1, TIMMDC1, TIMP3, TLE1, TLE5, TLK1, TLN1, TLN2, TMBIM1, TMCC2, TMED8, TMEM106B, TMEM106C, TMEM123, TMEM127, TMEM130, TMEM132A, TMEM147, TMEM14C, TMEM150C, TMEM151B, TMEM167B, TMEM183A, TMEM184B, TMEM222, TMEM25, TMEM259, TMEM43, TMEM59L, TMEM9, TMEM94, TMOD2, TMTC2, TMUB1, TMUB2, TMX4, TNFAIP2, TNFSF12, TNIP1, TNIP2, TNKS2, TNR, TNRC18, TNS1, TNS3, TOB1, TOLLIP, TOM1, TOM1L2, TOMM20, TOMM22, TOR1A, TP53I11, TPCN1, TPD52L2, TPM3, TPP1, TRAK1, TRAP1, TRAPPC5, TRAPPC6B, TRAPPC8, TREH, TRIM37, TRIM44, TRIM9, TRIO, TRIT1, TSC2, TSC22D4, TSNARE1, TSPAN3, TSPOAP1, TSPYL1, TSPYL4, TTC7B, TTLL1, TTYH1, TTYH3, TUBB3, TUBB4A, TUBG2, TUBGCP6, TULP4, TXNDC15, TXNRD2, TYRO3, U2AF2, UBA6, UBAC2, UBALD2, UBAP1, UBAP2, UBE2G2, UBE2I, UBE2K, UBE2R2, UBE3B, UBE3C, UBN1, UBQLN1, UBR4, UBR7, UBXN11, UCHL1, UHMK1, ULK1, ULK3, UNC13A, UQCR11, USF2, USP22, USP34, VAMP2, VAMP3, VEZT, VKORC1, VPS13C, VPS26A, VPS26C, VPS35L, VSIR, VSTM2L, WASHC4, WBP1L, WDR1, WDR26, WDR48, WDR6, WDR73, WDR82, WFS1, WIPF3, WIZ, WLS, WNK1, WNK2, WSB2, WSCD1, XPC, YIF1B, YPEL5, YWHAB, YWHAG, ZBTB4, ZBTB47, ZC3H11A, ZC3H13, ZC3H7B, ZCCHC24, ZDHHC6, ZDHHC7, ZDHHC8, ZFAND2A, ZFAND5, ZFR, ZFTRAF1, ZHX2, ZMIZ1, ZNF213, ZNF24, ZNF276, ZNF317, ZNF358, ZNF579, ZNF598, ZNF605, ZNF652, ZNF710, ZNF783, ZNF84, ZNF853, ZNRF3, ZRANB2, ZYG11B, ZYX
Column: 41467_2020_20087_MOESM11_ESM.xlsx-Supplementary_Data_8B-MohammadiVg_BRNAMY
Caption: S-LDSC. We determined that the non-coding annotations retained the bulk of the overall signals (**8**)  Supplementary Dataset 8

Paper: PMC7721881 (part 61 of 81)
